Paper: PMC6813197
Gene lists read by software from the paper's tables and supplementary files (Rummagene). Names were converted to human gene symbols, whatever the organism studied; row order is not kept.

Column: fonc-09-01054.nxml--mRNA
Caption: primitive biomarkers. The results of univariate Cox regression indicated that there were 36 mRNAs (**Table 7-3**)  mRNA univariate Cox regression resultsSLCO1B1GLP1RTMOD1ADCY2HOXC6CDKN2AHIST1H2AGPKLRNPSR1ACANENO2HBA2NRG3PCK1DMP1SPTBAKR1C3OLFM4
Genes (18): GRM5, AGTR2, IL17A, EGF, DKK1, MLXIPL, CMA1, IL13RA2, ALB, RSPO1, GNA14, HAO2, PLAU, RSPH4A, PLIN1, GRIA3, ENPP3, IL17F

Column: fonc-09-01054.nxml--mRNA_1
Genes (18): HOXC6, DMP1, OLFM4, TMOD1, PCK1, PKLR, ACAN, SPTB, GLP1R, NRG3, H2AC11, AKR1C3, CDKN2A, ADCY2, NPSR1, HBA2, SLCO1B1, ENO2
